Source: Rummagene, which extracts columns of genes from supplementary tables. Genes are given as human symbols even where the study used another organism, and not in the table's order.

Genes (62): ADRB2 BMP6 CCR8 CCR9 CD244 CD79A CRABP2 CRHR1 CXCR6 DUOX1 DUOX2 EGFR EPGN EPOR F2RL1 GDF5 GIPR GPR17 HDGFL3 HFE HTR3A HTR3B ICAM2 IL11 IL13RA2 IL18R1 IL18RAP IL1A IL27 IL31RA IL34 INHBB JAK2 KIR2DL3 KLRC1 KLRC4 KLRD1 KLRK1 LCN10 LGR4 MBL2 NCR1 NGF PGLYRP4 PI3 PLAU PLAUR PLCG2 PLXNB3 PPIA PPP3CC PSMD4 PTGDR PTK2B S1PR1 SEMA6A SPP1 TRIM22 TUBB3 TXK ULBP2 VIPR1
Column: tlcr-13-04-763-supplementary.pdf-0-Gene

Paper: PMC11082711
